Paper: PMC4631810
Gene lists read by software from the paper's tables and supplementary files (Rummagene). Names were converted to human gene symbols, whatever the organism studied; row order is not kept.

Column: mmc3.xlsx-absFC_4-Symbol
Caption: Online Table 1
Genes (248): ABAT ACAP1 ACSBG1 ADAM18 ADAMTS9 ADCYAP1 ADCYAP1R1 ADGRF4 ADM ADORA2A ADSS1 AK4 AKAP12 ANKRD37 ANO8 ANTXR1 APOBEC3B ARK2C ARPP21 ARRDC3 ARSB AUNIP B3GNT4 BACE2 BEND5 C1orf21 C8orf74 CABP1 CBFA2T3 CCDC138 CCDC183 CCDC91 CCNA2 CD244 CD72 CD79B CDC7 CDON CDRT15 CELF2 CHGB CHPF CHTF18 CIMAP1B CIP2A COL16A1 COQ3 COXFA4L2 CPAMD8 CRISP1 CRISP2 CUTC CXCL12 CYP1A1 DAB1 DCLRE1B DEPDC1 DIS3L DMXL2 DNA2 DNAAF8 DNAH8 DNAJC9 DNASE1L3 DPY19L3 DPYSL5 DSG2 DTL DUSP1 E2F1 EDAR EFHB EFS ESCO2 ETAA1 EXOSC2 EYA2 FAM13A FARSB FBN3 FFAR4 FGF11 FIMP1 FNDC11 FST GALNT15 GALNT18 GAP43 GBP6 GHRL GINS3 GINS4 H2AC12 H2AC14 H2AC16 HELLS HOXD1 HS3ST5 HSBP1L1 HSPA8 HSPE1 HSPH1 ICE1 IGDCC4 IGFN1 IGIP IL33R IL7R INHBA INPP5E IPPK ITK IVD KDM6A KIF22 KITLG KLHL28 KLHL3 KLK7 KLRD1 KMT5A KRT6A LAMA1 LAMB4 LEPR LIN52 LMAN1L LMNB1 LMNTD2 LMTK2 LOX LPAR1 LRP11 LRRC58 LRRC74A LRRK2 LYAR LYVE1 MAGIX MAPKBP1 MCM3 MED26 MID1 MLX MXI1 MYCBPAP MYH14 MYH15 NCAPH NEDD4L NLRP9 NOG NPL NPR3 NUP35 ODAD3 ODC1 OPRL1 P2RX5 PARP1 PASK PCNX3 PDSS1 PGAM5 PIK3R6 PLAAT5 PLET1 PLK1 POLE2 POLR2F PPARG PPP1R1A PPP1R1B PSMG1 PXT1 RAB17 RADX RDH13 RECQL4 RFC2 RGS4 RHOBTB2 ROM1 RPL35 RPL39 RSPO3 RXFP1 SACK1D SAPCD2 SCLY SCNN1A SEPTIN4 SERF2 SERPINB7 SH2D4A SHB SHH SLC25A32 SLC25A37 SLC2A1 SLC2A3 SLC46A3 SLC47A1 SLC5A6 SLC9C2 SLITRK2 SMG6 SNTB1 SNX25 SORBS2 SPAG17 SPATA4 STRIP2 SYTL2 TAC4 TACC2 TBC1D26 TCF7L1 TEDC1 THBS2 TIMELESS TMEM74B TNNT2 TPCN2 TPM1 TPPP2 TRPM1 TTF2 UNC5C UNC5CL UPB1 UROC1 VAV3 VCAN VLDLR WDHD1 WDR4 WFDC13 WNT4 WWC1 XAGE5 XRCC2 YY1AP1 ZNF141 ZNF395 ZNF541 ZNF551 ZSCAN31
